Paper: PMC8746216
Gene lists read by software from the paper's tables and supplementary files (Rummagene). Names were converted to human gene symbols, whatever the organism studied; row order is not kept.

Column: materials-15-00325.nxml--Sample
Caption: 1180 °C for 20 min with different SiC dopings. The results are presented in **Table 2**  Influence of SiC on properties of ceramsiteC1C2C3C4C5C6C7C8
Genes (6): C3 C4A C5 C2 C7 C6
